Paper: PMC12440496
Source: Rummagene, which extracts columns of genes from supplementary tables. Genes are given as human symbols even where the study used another organism, and not in the table's order.

Column: medi-104-e44206.nxml-Table_1-Outcome
Genes (5): CCL11, CCL4, CCL8, CD274, IL10RB
